Paper: PMC7551778
Source: Rummagene, which extracts columns of genes from supplementary tables. Genes are given as human symbols even where the study used another organism, and not in the table's order.

Column: nutrients-12-02739.nxml--Name
Caption: (β-actin) levels, using the 2−ΔΔCt method. The primers used for qRT-PCR are shown in **Table 3**  Primers for qRT-PCRβ-actinJ-chainpIgRTGFβ1TGFβ2JAK1STAT6IL-1βIL-4IL-5IL-13MUC1MUC2TFF3GRP94AGR2
Genes (10): STAT6, IL5, IL4, IL13, TFF3, MUC1, JAK1, AGR2, HSP90B1, MUC2
